Source: Rummagene, which extracts columns of genes from supplementary tables. Genes are given as human symbols even where the study used another organism, and not in the table's order.

Genes (28): ALDH2, ALPK3, BRAF, CACNA1C, CALM1, CALM2, CASQ2, DES, DMD, GAA, GLA, KCNH2, KCNQ1, LAMP2, LMNA, MYBPC3, MYH7, PKP2, PRKAG2, PTPN11, RBM20, RYR2, SCN5A, TBX20, TECRL, TNNT2, TTN, TTR
Column: 18_2017_Article_2546.nxml--Gene
Caption: background of human gene expression. Below, as well as in Fig. 1 and Table **3**  Existing hiPSC models of cardiovascular diseases and disorders with cardiac traitsKCNQ1G345ER190QA614VKCNH2N406KTBX20SCN5AK897TCACNA1CCALM1CALM2RYR2CASQ2TECRLTAZPTPN11PKP2TNNT2LMNATTNDESRBM20MYBPC3MYH7BRAFALPK3PRKAG2ALDH2GAALAMP2GLADMDTTR

Paper: PMC5597692
